Paper: PMC4309215
Gene lists read by software from the paper's tables and supplementary files (Rummagene). Names were converted to human gene symbols, whatever the organism studied; row order is not kept.

Column: BMRI2015-363575.pdf-6-Unnamed_6
Genes (20): ACTB, ALB, B2M, B4GALT6, GAPDH, GUSB, HMBS, HPRT1, HSP90AA1, HSP90AB1, PLA2G4A, POLR2A, PPIA, RPL13A, RPLP0, SDHA, TBP, TUBA4A, UBC, YWHAZ

Column: BMRI2015-363575.pdf-7-Unnamed_1
Genes (15): ACTB, ALB, B2M, B4GALT6, GAPDH, GUSB, HMBS, HPRT1, HSP90AA1, HSP90AB1, PLA2G4A, POLR2A, PPIA, RPL13A, RPLP0

Column: BMRI2015-363575.pdf-13-Unnamed_0; BMRI2015-363575.pdf-15-Unnamed_0
Genes (7): ALB, B4GALT6, GAPDH, HMBS, RPLP0, TBP, YWHAZ

Column: BMRI2015-363575.pdf-16-Unnamed_1; BMRI2015-363575.pdf-17-Unnamed_1
Genes (5): ABCC1, ABCC4, ABCD4, ABCF2, TAP2

Column: BMRI2015-363575.pdf-18-Unnamed_0
Genes (15): ABCA5, ABCA9, ABCC1, ABCC12, ABCC4, ABCD4, ABCF2, ALB, B4GALT6, GAPDH, HMBS, RPLP0, TAP2, TBP, YWHAZ
